Source: Rummagene, which extracts columns of genes from supplementary tables. Genes are given as human symbols even where the study used another organism, and not in the table's order.

Genes (7): ATP5PF, F2, F3, F5, F7, F8, F9
Column: CIN2022-1482250.nxml--Name
Caption: category of students is calculated [17, 18]. The statistical data obtained are shown in **Table 5**  Average value of comprehensive quality of four types of studentsF1F2F3F4F5F6F7F8F9

Paper: PMC9385323
